Gene lists read by software from the paper's tables and supplementary files (Rummagene). Names were converted to human gene symbols, whatever the organism studied; row order is not kept.

Genes (11): CD27, CD40, EDA2R, TNFRSF11A, TNFRSF13B, TNFRSF17, TNFRSF18, TNFRSF19, TNFRSF1B, TNFRSF4, TNFRSF8
Column: fcell-08-615141.nxml--TNFR
Caption: TRAF1, TRAF2, TRAF3, or TRAF5; some TNFRs have in addition a TRAF6 binding site (**Table 3**)  TRAF-binding sites in TRAF-interacting TNFRs41BBBaffRBCMACD27CD30CD40GITRFn14LTbROX40RANKTACITNFR2TROYXEDAR

Genes (10): CD40LG, CD70, EDA, FASLG, TNF, TNFSF10, TNFSF12, TNFSF14, TNFSF15, TNFSF18
Column: fcell-08-615141.nxml--TNFL

Paper: PMC7905041
